Paper: PMC1829156
Gene lists read by software from the paper's tables and supplementary files (Rummagene). Names were converted to human gene symbols, whatever the organism studied; row order is not kept.

Column: 1471-213X-7-12-S1.xls-Sheet1-Symbol
Caption: the two most closely related subpopulations of cells, P7 and P6 [see Additional File **1**]  Additional File 1Annotated array data comparing gene expression between the P6 and P7 populations. The data provided in this table show in detail all genes that change significantly between the two populations P6 and P7  Click here for file
Genes (264): AASDH, ACBD3, ACSL3, ACTN3, ACTN4, ACVR2B, ADCY2, ADM, AMMECR1, ANKRD12, ANKRD17, AP1AR, AP3S1, APC, APPBP2, APPL1, ARFGEF1, ARL4C, ARL6IP5, ASH1L, ASPM, ATP1B2, ATP2B1, BACE2, BCL11B, BCOR, BICD2, BLOC1S6, BLTP1, BTAF1, BUB3, C2CD5, CALB1, CCT6A, CDC40, CDC42BPA, CDH6, CENPK, CFAP263, CHD2, CHST4, CKS2, CLINT1, CLIP3, COL27A1, COL4A6, COMMD2, COX6A1, CRIPTO, CTBS, CTNNAL1, DDX10, DDX21, DHX36, DHX8, DKK1, DNMT3B, DPPA4, DSC2, DST, DUSP6, EHBP1, EHMT2, EID1, EIF2AK2, EIF3A, EIF4A1, ELF2, EML2, EML4, ENC1, ENPP1, ERCC3, EXT1, EXTL2, F11R, FAM171A1, FASTKD4, FEZ1, FGFR3, FHOD3, FKBP14, FLNC, FNBP1L, FRZB, FST, GAD1, GALNT1, GAP43, GAPDH, GCC2, GIGYF2, GNL3L, GNPNAT1, GOLGB1, GOPC, GPATCH2, GPATCH2L, GPR171, GPR180, GREM1, GTF2A1, H3-3A, HAS2, HAUS6, HELLS, HIRA, HMGB1, HNRNPH1, HSP90AB1, HSPH1, IFNGR1, IQGAP2, ITM2A, JMJD1C, KATNBL1, KCNT2, KHDRBS1, KIF20B, KMT2A, KRAS, KRIT1, LDB2, LHX2, LIFR, LMO7, LPAR6, LSM14A, LUC7L3, LYPLA1, MAGOH, MAPK10, MDFIC, MED1, MEIS2, MGAT4C, MIER1, MIS18BP1, MKNK2, MLLT10, MRPL42, MSX1, MTCH1, MTCH2, MTCL1, MTDH, MTREX, MYLIP, MYO10, MYO6, MZF1, N4BP2L2, NAA30, NASP, NCOA1, NCOR2, NIP7, NTS, NUCKS1, OAT, OPTC, PA2G4, PAMR1, PAPSS2, PAX6, PBRM1, PCDH11X, PCGF3, PCM1, PDE5A, PDE8A, PHACTR2, PHIP, PJA2, PLEKHB1, PLOD2, PMAIP1, PNRC2, POLR3G, PPP4R2, PRKCI, PRMT8, PRNP, PSMB6, RAB11A, RAB11FIP2, RAD51AP1, RALGPS2, RAMACL, RAN, RBM25, RBM6, RBM7, RBPJ, RHOT1, RNF24, ROCK2, RPL4, RPLP0, RPRM, RPS3, RRBP1, RSBN1, RUNX1T1, RYBP, SAV1, SCG3, SEC24D, SETD2, SH3GL2, SLC25A24, SLC25A6, SLC39A10, SMAD5, SMARCA2, SMARCC1, SMC3, SMC5, SMG1, SMO, SNRPD3, SNX6, SNX9, SPATS2L, SRGAP2, SRPK1, SRRM2, ST6GALNAC2, STEAP2, STK4, SVIL, SYNCRIP, TAF1B, TAF3, TANC1, TCERG1, TCF4, TCF7L2, TERF1, TFPI2, TGFBR3, TGIF2, TMEM123, TNRC6A, TOMM7, TOP1, TOPORS, TPD52, TRIP11, UBR1, USP34, USP46, USP6NL, UTP3, VCAN, VPS41, WASHC4, WDR37, WWTR1, YWHAZ, ZCCHC17, ZEB2, ZNF281, ZNF395

Column: 1471-213X-7-12.nxml--Gene_Symbol
Caption: the two most closely related subpopulations of cells, P7 and P6 [see Additional File **1**]  Microarray analysis of changes in expression level of selected genes across the four cell populations isolated by flow cytometry. Bold numerals indicate B-statistic greater than zero, italicized numerals indicate expression levels two-fold or higher in P7 versus other populations, and grey numerals indicate 0.5 fold or lower expression levels in P7 versus other populationsACVR2BADMAFPBNC2CALB1CCNA2CCNE1CD9CDH6CEBPZCOL4A6CRI1CRYMCSPG2CSPG6CTCFDKFZP586A0522DKK1DNMT3BDPPA4EDN1EDNRBFBLN1FGFR1FGFR3FLJ10036FLJ12787FLT1FSTFZD7GOLGB1GPC4GREM1HAT1HELLSHESX1HSPCAHSPCBKDRLHX2LIFRLOC57146MSX1NUP54OPTCPAX6PB1PODXLSAS10SCAMP3SDFR1SFRP1SLIT1SMARCA2SMOSOX1STEAP2TTERF1TGFBR3VEGFCZFP42
Genes (58): ACVR2B, ADM, AFP, BNC2, CALB1, CCNA2, CCNE1, CD9, CDH6, CEBPZ, COL4A6, CRYM, CTCF, DKK1, DNMT3B, DPPA4, EDN1, EDNRB, EID1, FBLN1, FGFR1, FGFR3, FLT1, FST, FZD7, GOLGB1, GPC4, GREM1, HAT1, HELLS, HESX1, HSP90AA1, HSP90AB1, KDR, LHX2, LIFR, MSX1, NPTN, NUP54, OPTC, PAX6, PBRM1, PODXL, SCAMP3, SFRP1, SLIT1, SMARCA2, SMC3, SMO, SOX1, STEAP2, TBXT, TERF1, TGFBR3, UTP3, VCAN, VEGFC, ZFP42
